Paper: PMC5707948
Gene lists read by software from the paper's tables and supplementary files (Rummagene). Names were converted to human gene symbols, whatever the organism studied; row order is not kept.

Column: ijerph-14-01309.nxml--Criteria
Caption: A5. The weighted supermatrix W based on Equations (A13) and (A14) is shown in **Table A6**  The weighted supermatrix WC11C12C13C14C15C21C22C23C24C25C31C32C33C34C35C41C42C43
Genes (11): CD82, CDK5RAP1, CKLF, MIEN1, NUCLEOLIN, PLAC8, POLR3F, POLR3G, POLR3H, SUPT20H, TBL1XR1
